Gene lists read by software from the paper's tables and supplementary files (Rummagene). Names were converted to human gene symbols, whatever the organism studied; row order is not kept.

Genes (7): CPED1, FAM3C, GID4, PPP6R3, RIN3, TOM1L2, WNT4
Column: Table_2.docx-0-Mapped_Gene
Caption: had been confirmed to be associated with LM and BMD in previous GWASs ( **Supplementary Table 2**)  Click here for additional data file

Genes (8): CDC42, CLYBL, CPED1, LRP5, PPP6R3, RIN3, WNT16, WNT4
Column: fimmu-12-643894.nxml--Mapped_Gene
Caption: adults were calculated and the p values were presented in the rightmost column of **Table 2**  Top 20 novel potential ALM-associated SNPs identified by cFDRCPED1RUNX2/CLIC5WNT4PPP6R3LRP5LOC729796/WNT4RIN3CLYBLWNT16CDC42

Genes (6): CLYBL, LRP5, MUS81, PPP6R3, RIN3, TBX10
Column: Table_1.docx-0-Mapped_Gene
Caption: by ccFDR that associated with both ALM and BMD ( Supplementary Figure 1 and **Supplementary Table 1**)  Click here for additional data file

Genes (15): ADAMTSL3, CALCR, CPED1, FAM3C, FTO, GID4, HSD17B11, MOXD1, PATJ, PPP6R3, RIN3, TOM1L2, TRHR, VCAN, WNT4
Column: Table_4.docx-0-Mapped_Gene
Caption: in previous GWASs ( Supplementary Table 2 ), and SNPs associated with LM ( **Supplementary Table 4**)  Click here for additional data file

Genes (18): CDC42, CLYBL, CPED1, FAM3C, FMN2, GALNT3, LRP5, MUS81, NOL4, NUDT8, NXPH1, PPP6R3, PRKCQ, RIN3, TBX10, TNFSF11, WNT16, WNT4
Column: Table_3.docx-0-Mapped_Gene
Caption: SNPs mapping to 15 chromosomes were identified by cFDR ( Supplementary Figure 2 and **Supplementary Table 3**)  Click here for additional data file

Paper: PMC8056257
